Paper: PMC11724067
Source: Rummagene, which extracts columns of genes from supplementary tables. Genes are given as human symbols even where the study used another organism, and not in the table's order.

Column: 41420_2025_Article_2286.nxml-Table_1-Gene_name
Genes (8): CYCS H2AC6 LGALS7B LSM5 PCMT1 PPIA PSMA2 SOD2
